Source: Rummagene, which extracts columns of genes from supplementary tables. Genes are given as human symbols even where the study used another organism, and not in the table's order.

Genes (606): TDO2 CERK LDHA GSS GPCPD1 MECR ACLY DBT MCCC2 PI4KB PRDX2 FAR2 DAO GYG1 ALG9 CPOX POLR3K ATP6V0A1 COASY SMPD2 ATP6V1A TH MGST1 AGK SPTLC1 SMOX PPT2 PPCDC ALAS2 OGT PANK1 AMD1 PIGT ATP6V0B DBH PIGW FAM20B OPLAH XDH PFAS CBS DERA HMGCS1 DDOST AK3 AK2 NME6 PHOSPHO2 PDHA2 TYMS NME1-NME2 PLA2G15 PLA2G6 ADCY2 COQ6 NADK ENO1 ALG10 GART B4GALT7 DPYD MTFMT DUT EPHX1 B3GALT6 GLCE GCAT CYP2J2 POLE3 HS2ST1 GGT1 PIGK HADHA PFKM SLC3A1 TMLHE ATP6V1G2 FBP2 GPD1 LIPT2 PDE11A AGL ALG1 UROD DHODH MRI1 RPE GK5 CDO1 ALDH2 ACP2 NADSYN1 POLR2L ADCY9 UGDH MOGAT2 PYCR1 FAH CDS1 ACADM METTL6 SIRT6 IVD SOAT1 SRD5A3 CHIT1 MDH1 PMVK CYB5R4 NADK2 GGPS1 HYI CYB5R5 ETNPPL POMT1 FGGY MVD DGKE LYPLA2 ME1 PRODH ACSL3 QDPR PNP MCCC1 NTAN1 POLR2E PGAM2 PHPT1 SORD DHRS4 GAD1 HGSNAT ARSB PDE6D GALNT10 GPT2 SPCS2 GSTZ1 TXNRD2 TAT ALG11 PAPSS1 ELOVL7 GMPS CANT1 BCAT1 NIT2 ALPI PRDX6 POLR2C MBOAT2 TECR IDUA PIK3C2A UMPS TPK1 ECHS1 POLR3B ACSS3 MCAT PAFAH1B2 POLR3H ACER2 CNDP2 PYGM NPR2 SUCLG1 HSD17B4 PLOD3 IDH3G TPH1 BTD RFK DCTD TRMT11 ALG14 HS6ST1 PGK1 ETNK1 GLYCTK MTHFD1 PSAT1 SUCLG2 UBIAD1 GALNT7 LCMT1 PRIM2 POLR1A UPP1 SETMAR HDC PRPS1 TPI1 UCK2 POLR1B ADCY1 COX15 ELOVL6 ALG3 GFPT2 NDST2 MTHFS GNPNAT1 NT5E SUOX CRYL1 POLA2 PIGM SULT1E1 DPYS GLDC ACOX3 ACOX1 COQ3 PNPLA7 GPI POLD1 PIGN DGKH UGT8 PIGO POLR2F BLVRB NUDT14 SDR16C5 ALDH4A1 CHKB B4GALT2 DGAT1 TK2 PGAP1 POMT2 PGD ACSS2 DPM1 P4HB PDHB RPL36A ETFDH CSGALNACT1 G6PD PGM1 AGPAT3 POLR3C RGN POLR3A NT5C2 PANK4 POLR2H ME3 PISD PSAP GALE NTPCR SMPD1 NAGA ACACA STT3A POLR2I DHFR PAH DLD UGT2B11 ATP6V1B2 HS3ST3B1 ALAD SRM GCLC ELOVL4 ATP6V0C KMO COQ5 GMPPB POLD2 DGKZ PDE5A OXSM DCXR SDHC POLR2J CAD PIGL SMS CHST11 NOS1 GCDH ACSL5 POLR1D DHDDS POLR2D SIRT7 SULT1C4 SPR UPP2 COQ7 CHSY1 SDHA EXT2 PCK2 CYP4V2 GLRX2 CERS5 POLR2A ALDH18A1 MPI PHGDH ALG6 FNTB LIAS LPCAT3 UGT1A1 ETFA DGKQ NMRK1 AGXT NANP PRDX3 DTYMK POLR2G ALDH7A1 TUSC3 DHDH UGT2A3 RPIA GGH ABHD12 NAA10 PPT1 RBKS ODC1 HK1 DGKB ALG2 NUDT9 HMGCR MAN1B1 AGA GMDS GGACT SPCS3 AMT SPTLC2 ZMPSTE24 GLB1L ACOT9 CYP3A5 PDSS1 PIGB POLR1C DUOX2 FLAD1 EXTL3 ASS1 GUCY1A2 HGD HSD17B8 FH HPGDS ACADSB IDS PSPH EXT1 PPOX AKR1B10 CYB5D1 CYB5R2 ACO1 FUT5 GMPPA MDH2 GLA SCCPDH GOT1 GAPDH ATP6V1F SEC11C CMPK1 UXS1 DHTKD1 CHST6 PNLIPRP3 AK6 PDE8B RPN2 IMPDH1 XYLB PPCS RRM2 UAP1 CDIPT POLA1 HS3ST5 CS GLUD1 IDI1 GGCT ATIC DDC CAT HPD ACAT1 UGT1A3 ENTPD5 GNPAT RFT1 PGLS POLR2B DHPS ASAH2 UROS GALT EZH2 CYBRD1 PTS TREH ACADVL SGPL1 ALG5 ELOVL1 PGAM1 AMACR LRP2 POFUT3 GUSB ECH1 AGXT2 GCH1 NPEPPS PGS1 CTH CYP24A1 STARD7 POLR3F ADCY3 DDO TXN2 PIP5K1A KDSR SPHK2 SLC33A1 PTGES2 OARD1 PXDN HEMK1 GUK1 UQCRFS1 IDH3B AK1 RPN1 RDH14 PGM2 ACAT2 GALNT2 PCYT1A FAAH2 GALK2 SHMT1 ADH5 GSTO1 RNF123 PIGG OGDH SOD2 RDH11 FDPS SLC7A9 B3GALT5 ENOPH1 SAT2 PAICS HMGCL UGCG ETFB GDA GNS ALDH5A1 PCBD1 PTDSS1 GOT2 GPD2 NUDT2 AMDHD2 NME7 MIOX SMPD4 AGPAT1 GLOD4 B3GAT3 CMAS OAT STT3B BCO2 A4GALT ACADS GCLM B3GALT1 CYP27A1 PNLIP SIRT2 HAO1 ADCY8 SGSH COX11 HACL1 ADCY5 PCYT2 SULT1B1 GRHPR PGP ACYP2 PDE4D B3GNT4 CYP3A4 BCKDHA AASDH NAGLU PDE1A PIGA CHPF ACSBG2 PRIM1 BCKDHB COX6A1 HIBCH ALDH6A1 IDH1 ARG2 UGGT1 AMY2B GLUL DEGS2 ACAA2 ATP6V0A4 PDSS2 COQ2 ACP1 TRDMT1 MGAT2 GBA2 SDHB AFMID ATP6V1H MTHFD2 COX10 FPGS DPAGT1 ICMT ACO2 SPHK1 ESD PGM3 IDH3A HSD3B2 APRT ACY1 XYLT1 ATP6V1E1 ITPA FUT6 MBOAT7 FUT8 P4HA1 CTPS1 GALNT1 PRDX5 BPNT1 RWDD2A NAGK DAD1 PI4KA FTMT AUH GNPDA2 MAT2A SUCLA2 HIBADH ALDH3B1 GALNT11 ASL MGAT1 ANPEP HMBS TXN PPAT UPB1 ALG12 BBOX1 TKTL2 MTMR2 PPA1 RDH13 PKM ATP6V1C1 RRM1 APIP ATP6V1D PCK1 CYP2U1 NPR1 HADHB C1GALT1 ADHFE1 HSD17B10 NAA60 ADO
Column: dmm-18-052313-TableS4.xlsx-Human_pathway-Gene

Paper: PMC12208194
